Paper: PMC6194023
Gene lists read by software from the paper's tables and supplementary files (Rummagene). Names were converted to human gene symbols, whatever the organism studied; row order is not kept.

Column: 41419_2018_1071_MOESM2_ESM.xlsx-Sheet1-Unnamed_1
Caption: synthesizing numerous PLK4 inhibitors, which has been reported before32. Among the candidates, the small-molecule YLT-**1**  supplementary table 1
Genes (11): EGFR, FGFR1, MAPK9, NEK2, PBK, PLK1, PLK2, PLK3, PLK4, TTBK1, TTBK2
